Paper: PMC10070353 (part 2 of 2)
Gene lists read by software from the paper's tables and supplementary files (Rummagene). Names were converted to human gene symbols, whatever the organism studied; row order is not kept.

Column: 41467_2023_37547_MOESM8_ESM.xlsx-P94_164-HLA-I_Gene
Caption: PDX breast cancer tumor models was too low to derive meaningful conclusions (Supplementary Data **5**)  Supplementary Data 5
Genes (258): ACADSB, ACTBL2, ACTR3, AFAP1, ALB, ALG8, ALKBH2, ANAPC7, ANXA2, AP1M2, AP3M1, AP3M2, APPBP2, ARFGAP3, ARG1, ARHGAP1, ASAH1, ASS1, ATAD2, ATF7IP, AZGP1, B2M, BAG6, BCLAF1, BLMH, BOP1, CALML5, CASP14, CAT, CCT2, CDSN, CEPT1, CHD4, CKS2, CNN2, COMMD4, COPB2, CPA4, CPSF1, CREG1, CST6, CSTA, CTSA, CTSD, CTSV, DCD, DDX60L, DECR1, DEK, DERL1, DHX9, DIP2B, DLG2, DMKN, DPP7, DSC1, DSC3, DSG1, DSP, ECT2, EEF2, EIF2B4, EIF3H, ELF3, ENSA, EPC1, EPRS1, ERAP1, ESR1, ESRP1, FADS2, FASN, FLG, GAB3, GALK2, GAPDH, GCK, GET3, GFPT1, GGCT, GRB2, GSDMA, GSS, GSTM5, H1-3, H1-5, HACD2, HAL, HBB, HDAC2, HDAC5, HID1, HIF1AN, HMGCR, HNRNPDL, HNRNPK, HNRNPU, HOOK2, HPD, HRNR, HSD17B4, HSPE1-MOB4, HUWE1, IFIT1, IGFBP5, ISOC2, ITGB1, JUP, KLK7, KMT5A, KPNA6, KRT1, KRT10, KRT13, KRT16, KRT2, KRT4, KRT5, KRT76, KRT8, KRT9, LAMA5, LAMB1, LIMK2, LRRC59, LYPLA1, MAGED1, MMP25, MRPL4, MRPL43, MTA2, MUC1, MYL6, MYLIP, MYO1B, MYO1C, MYO6, NAA40, NANS, NASP, NDUFC2, NET1, NFS1, NISCH, NOMO3, NTMT1, NUMB, NUP160, NUP88, NUP98, NXPH4, OAS1, ORMDL2, PAH, PIGQ, PIGT, PIP, PKM, PLEC, PLPBP, PLPP1, PM20D1, PMF1-BGLAP, PPP2R1B, PPP6C, PRH2, PRKAG2, PRMT1, PSMA1, PSMA4, PSMA8, PSMB7, PSMC1, PSMD1, PSMD2, PWP2, RAC1, RACK1, RAD23B, RAE1, RANBP2, RBM47, RHEB, RMDN1, RNF213, RPL10A, RPL23, RPL34, RPL35, RPL7A, RPN1, RPN2, RPS14, RRN3, RSL1D1, RTKN2, S100A7A, S100A8, S100A9, SEC24A, SEC31A, SEMG1, SEMG2, SERPINA7, SERPINB3, SESTD1, SET, SF3A3, SF3B2, SIGMAR1, SKIC2, SLC25A3, SLU7, SMC2, SNRPD1, SPTAN1, SPTBN2, SREBF1, SRSF11, SRSF4, SS18, SUMO3, SYNE2, TAGLN, TAGLN2, TBC1D30, TCF25, TGM3, TLK2, TMCO4, TMEM62, TNS3, TOP1, TPD52, TRAPPC2L, TRIM39-RPP21, TTC8, TXNL4A, UBC, UBR3, UBR5, UQCRH, UQCRQ, USP14, USP47, VDAC1, VDR, VIM, VPS35L, VPS39, WDR12, WDR5, WDR82, XPO6, ZBTB10, ZNF512, ZNF579, ZWINT

Column: 41467_2023_37547_MOESM8_ESM.xlsx-P94_164-HLA-II_Gene
Caption: PDX breast cancer tumor models was too low to derive meaningful conclusions (Supplementary Data **5**)  Supplementary Data 5
Genes (220): ABLIM2, ACTA2, ADGRG4, AGAP1, AGRN, AIFM1, ALDH1B1, ALDH9A1, ALDOA, ALPL, ANK3, ANXA2, APEH, ARG1, ASS1, ATP5F1C, B2M, BLVRB, C19orf53, C4A, CALML5, CAPRIN1, CASP14, CASP8AP2, CAVIN1, CC2D1A, CD74, CD99, CDH1, CDH3, CDSN, CEND1, CFB, CNN2, COPB2, CPD, CRIP2, CTNNA1, CTSF, DCD, DCLK2, DCPS, DCTN2, DDX6, DERL1, DPYSL2, DSC1, DSC3, DSG1, DSG2, EBAG9, EEF1A1, EIF4H, ELN, ELOC, ELOVL5, ENPP5, EPB41L5, ERH, EXOC1, FAM168B, FAM174B, FAM234A, FASN, FAU, FBF1, FBP1, FBXL16, FKBP4, FLG, FLG2, FN1, FUBP1, FZD1, GAPDH, GART, GGH, GIGYF2, GLA, GMFB, GOLGA8F, GOLM1, GPI, GPNMB, GRN, GSK3B, GTF3C2, GTPBP4, GYS2, H1-3, H1-5, H2AZ1, H4C8, HACL2, HBA2, HBB, HLA-C, HMGN5, HNRNPA0, HNRNPA1, HRNR, HSP90AB1, HSPA8, HSPB1, HSPD1, HSPE1, HSPE1-MOB4, IFITM1, IFITM3, IGFBP5, IL36R, ISG15, ISYNA1, ITGAV, JAG2, JUP, KLK7, KRT1, KRT10, KRT13, KRT16, KRT18, KRT19, KRT2, KRT5, KRT6C, KRT7, KRT8, KRT9, LAMP1, LASP1, LDB3, LFNG, LGALS3BP, LNPEP, LSR, MAP4, MIF, MRPL4, MX1, MYDGF, NDFIP1, NECTIN4, NRXN2, NUCKS1, PAK2, PALD1, PCDH1, PEBP1, PFN1, PHF19, PIP, PKM, PLS1, POTEF, PPAT, PPP3CA, PPT1, PRDX2, PRKAG3, PSMA7, PSMC2, PSMG2, PTGFRN, PTPRF, PTTG1IP, RANBP1, RANBP2, RASIP1, RAVER1, RBIS, RPL13, RPL14, RPL15, RPL24, RPL27, RPL29, RPL3, RPL31, RPL8, RPS14, RPS18, RPS28, RPS6, S100A8, S100A9, SAA2, SBSN, SEC61B, SEMA4B, SEMG1, SEMG2, SERPINA7, SERPINB3, SLC2A6, SLIRP, SLITRK1, SNRPA1, SNRPB, SNTG2, SNX2, SPAG7, SQSTM1, SSBP1, STIM1, TAGLN, TAGLN2, TIMP1, TMSB10, TMSB4X, TNIP1, TPD52, TPM3, TSTD1, TUBB3, VAC14, VIM, VPS25, WDR1, ZNF544

Column: 41467_2023_37547_MOESM8_ESM.xlsx-P94_165-HLA-I_Gene
Caption: PDX breast cancer tumor models was too low to derive meaningful conclusions (Supplementary Data **5**)  Supplementary Data 5
Genes (271): ABCF3, ACADSB, ACOX2, ACTBL2, ACTR2, ACTR3, ADAM15, ADIRF, AFAP1, ALB, ALG13, ALG8, ALKBH2, ANAPC7, AP1M2, AP3M1, AP3M2, API5, APPBP2, ARFGAP3, ARHGAP1, ARHGDIA, ARV1, ASCC3, ASS1, ATAD2, ATF7IP, ATG3, ATP5F1B, ATP5ME, B2M, BAG6, BAMBI, BCAR3, BCLAF1, BLOC1S1, BOP1, BROX, C11orf52, C8B, CAT, CCT3, CCT7, CDC40, CDSN, CEPT1, CFL1, CHD4, CHD7, CHMP1B, CHMP2A, CKS2, CNN2, COL1A2, CPSF1, CUEDC2, CYP4Z1, DCD, DDX10, DDX60L, DEK, DENR, DERL1, DHX9, DIP2B, DLG2, DSP, ECT2, EEF1A1, EEF1A2, EEF2, EIF2B4, EIF3H, ELMO3, ENSA, EPC1, EPRS1, ERAP1, ERCC3, ESR1, ESRP1, EXOC4, FADS2, FASN, FKBP4, FOXA1, GAK, GCH1, GCK, GET3, GFPT1, GNAZ, GOLGA5, GOLGA8F, GPS1, GRB2, GSTM5, H1-0, H1-3, H1-5, H2AC15, HACD2, HBS1L, HDAC2, HDAC5, HIF1AN, HMGB1, HMGB3, HMGCR, HNRNPDL, HNRNPF, HNRNPM, HNRNPU, HPD, HSD17B4, HUWE1, IFIT1, IGFBP5, ISOC2, ITGB1, JAK1, JUP, KIF5B, KLHDC2, KLK7, KMT5A, KPNA6, KRT1, KRT10, KRT13, KRT16, KRT2, KRT5, KRT6A, KRT8, KRT9, LAMA5, LAMB1, LIMK2, LRFN2, LRP1, LYPLA1, MARS2, MCM5, MINPP1, MRPL4, MRPL43, MT-CYB, MYL6, MYO1B, MYO6, MYORG, NAA40, NANS, NASP, NDUFC2, NET1, NIPBL, NISCH, NOMO3, NTMT1, NUMB, NUMBL, NUP160, NUP88, NUP98, NXPH4, OAS1, ORMDL2, PAH, PDPK1, PHF19, PIGQ, PIP, PIP4K2C, PLEC, PLPBP, PMF1-BGLAP, POLB, PON2, PPA1, PPP2R1B, PPP2R3A, PPP6C, PRKAG2, PRMT1, PRPF19, PSMC1, PSMD1, PSMD2, PWP2, PYGL, RAC1, RACK1, RAD23B, RAE1, RANBP2, RMDN1, RPL10A, RPL23, RPL35, RPL7, RPL7A, RPN1, RPS28, RRN3, RSL1D1, RTKN2, SBDS, SCP2, SEC24A, SEC24B, SEC24C, SEMG1, SERPINB6, SESTD1, SF3A3, SF3B2, SIAH2, SIGMAR1, SIL1, SKIC8, SLITRK1, SMC2, SP100, SPCS2, SREBF1, SRP72, SRSF11, SRSF4, SRSF6, STAU2, TAGLN, TATDN2, TBL1X, TBL3, TCF25, TFAM, TLK2, TMEM41A, TNS3, TOMM20, TOP1, TPD52, TRAM1, TRAPPC2L, TRIM39-RPP21, TSN, TTC8, TXNL4A, UBA52, UBC, UBR3, UBR5, UQCRH, UQCRQ, URB1, USP14, USP34, VCPIP1, VDR, VIM, VPS35L, VPS8, WDR82, XAB2, XPO6, YTHDF3, ZBTB10, ZNHIT6, ZWINT

Column: 41467_2023_37547_MOESM8_ESM.xlsx-P94_165-HLA-II_Gene
Caption: PDX breast cancer tumor models was too low to derive meaningful conclusions (Supplementary Data **5**)  Supplementary Data 5
Genes (343): ABHD14A-ACY1, ABHD5, ACTA2, ADGRB1, ADM2, AGRN, AHCY, AIMP2, ALDH9A1, ALDOA, ALPL, ANPEP, ANXA1, ANXA11, ANXA2, APEH, APP, ARAP1, ARAP2, ARG1, ARPC2, ASS1, ATP2C1, ATP5F1A, ATP5F1C, AZGP1, B2M, BLMH, BLVRB, BPNT2, BRD4, BROX, BST2, C11orf52, C11orf58, C19orf53, C1orf116, C4A, CALD1, CALML3, CALML5, CALU, CAPN1, CAPRIN1, CASP14, CAT, CAVIN1, CC2D1A, CCT6A, CD44, CD74, CDH1, CDH3, CFB, CLSTN1, CLSTN3, CLU, CNN2, COL2A1, COL5A1, COPB2, CPD, CPNE3, CRIP2, CSDE1, CST6, CTNNA1, CTSC, CTSF, CYB5R3, CYC1, DCD, DCPS, DCTN2, DDX6, DERL1, DNAJB11, DNAJC1, DPYSL2, DSG1, DSG2, EBAG9, EBF2, EEF1A1, EEF1A2, EHD3, EIF2S1, EIF2S2, EIF4H, EIF5, EIF5A, ELOC, ELOVL5, ENO1, ENPP5, EPB41L3, EPB41L5, EPHB3, ERLIN2, ETNK2, FAM114A1, FAM168B, FAM174B, FAM234A, FASN, FAU, FBF1, FBP1, FKBP4, FLG, FLG2, FN1, GALNT1, GAPDH, GART, GDI2, GFPT1, GGH, GIGYF2, GKAP1, GLA, GMFB, GOLM1, GPC3, GPI, GPNMB, GRN, GSR, GSTM1, H2AZ1, H4C8, HACL2, HBA2, HBB, HECW2, HLA-C, HMGN1, HMGN5, HNRNPA0, HNRNPA2B1, HNRNPLL, HSP90AB1, HSPA8, HSPB1, HSPD1, HSPE1, HSPE1-MOB4, IFITM1, IFITM3, IGFBP2, IGFBP5, IMMT, IMPDH1, ISG15, ISYNA1, ITGAV, ITGB5, ITIH1, JAG2, JPT1, JUP, KLK7, KRT1, KRT10, KRT13, KRT16, KRT18, KRT19, KRT2, KRT5, KRT6A, KRT6C, KRT7, KRT74, KRT8, KRT9, LAMP1, LATS1, LFNG, LGALS3BP, LNPEP, LRIG1, LSM7, LTBP1, MAP2K4, MAP4, MARCKSL1, MBD6, MED20, MGP, MIF, MISP, MROH7, MRPL4, MUC6, MX1, MYDGF, NAPA, NDFIP1, NEO1, NFIA, NIBAN1, NR4A2, NRXN2, NUBP1, NUCB1, NUCKS1, OPLAH, PAK2, PCBP1, PCDH1, PCNP, PDCD6IP, PDE11A, PDIA3, PDP1, PEAR1, PEBP1, PFN1, PGAM1, PGK1, PHF19, PHF21B, PHKA1, PIP, PKM, PKP2, PLD3, PLS1, POTEF, PPAT, PPP3CA, PPT1, PRDM6, PRDX1, PRDX2, PSMA2, PSMA7, PSMC1, PSMC2, PSMD12, PTGFRN, PTMA, PTPRF, PTTG1IP, RAB7A, RACGAP1, RAD23A, RAD23B, RANBP1, RANBP2, RASIP1, RAVER1, RBIS, RBM42, RIPK1, RNF13, RP2, RPL13, RPL14, RPL15, RPL24, RPL27, RPL29, RPL3, RPL31, RPL34, RPL8, RPS14, RPS15, RPS17, RPS18, RPS28, RPS3A, RPS6, RPS7, S100A8, S100A9, SAA2, SCD, SEC61B, SEMA4B, SEMG1, SEMG2, SERPINA7, SERPINB3, SETD2, SHANK2, SHC1, SHOC2, SLC2A6, SLC9A1, SLIRP, SLITRK1, SLTM, SNAP23, SNRPA1, SNRPB, SPAG7, SQSTM1, SRP14, SSBP1, SSBP3, STIM1, STRBP, STX7, SULF1, TAGLN, TAGLN2, TBC1D30, TECPR1, TFRC, TGFBRAP1, THEM6, THUMPD1, TIMP1, TKT, TMEM87A, TMEM9, TMPO, TMSB10, TMSB4X, TNIP1, TNPO2, TOM1, TPD52, TPM3, TSPAN8, TSTD1, TUBB, TUBB3, TYRP1, UBQLN1, UPF1, VAC14, VAMP8, VCP, VIM, VPS25, VPS26C, WDR1, ZDHHC20, ZNF544

Column: 41467_2023_37547_MOESM10_ESM.xlsx-Fig4_6_Ubiquitylome-Unnamed_45
Caption: these head-to-head proteomes, ubiquitylomes, phosphoproteomes, and acetylomes is shown in Fig. 4A (Supplementary Data **7**)  Supplementary Data 7
Genes (20): AMY2B, ARHGDIA, ARRDC1, CEMIP, COMMD6, DST, GPRC5C, HMBOX1, LMO7, METTL21A, MUC1, NCAM1, PKM, POLR2A, PPA2, RGP1, RHBDD1, SPATS2L, SUN1, UROS

Column: 41467_2023_37547_MOESM10_ESM.xlsx-Fig4_6_Proteome-Unnamed_24
Caption: these head-to-head proteomes, ubiquitylomes, phosphoproteomes, and acetylomes is shown in Fig. 4A (Supplementary Data **7**)  Supplementary Data 7
Genes (179): ADSL, AHCYL1, AKR1A1, ALDH9A1, ALDOA, ALS2CL, ANKMY2, ARHGAP1, ASCC2, ATG4B, ATP5F1D, ATP7B, BORCS8-MEF2B, BRD9, C4A, CALM1, CBFB, CCZ1B, CDC123, CDC27, CDK19, CDKL1, CERS4, CFL1, CHMP2A, COL6A2, COQ5, CPNE1, CRACR2A, CROT, CTDSP1, CTSA, CYTH1, DDX19A, DDX24, DDX3Y, DENND1B, DHX57, DNAJB4, DOCK8, DUSP3, EBP, EIF4A1, EPB41, ERMP1, EWSR1, FBXL6, FDXR, FEZ1, FKBP10, FOXP1, GALT, GBA2, GBP2, GNA11, GPATCH4, GRIPAP1, GSTT1, GTF2A2, GTF2IRD2B, H2AZ1, HAT1, HELZ2, HFE, HID1, HMGN2, HNRNPL, HP, HYI, IDH1, ILK, IMPDH1, IQGAP2, ITGA7, ITIH1, KAT8, KRT7, LAMC3, LDHA, LMCD1, LMF2, LPCAT1, LPGAT1, LRRC7, LST1, LUC7L, MACF1, MAP2K2, MCAM, MCCC2, MED6, MEMO1, MGRN1, MICOS10, MIF, MKLN1, MRPL1, MRPL21, MS4A4A, MTPAP, NCAM1, NEDD9, NFASC, NFX1, NHEJ1, NID2, NLN, NPRL2, NRBP1, NRBP2, OCIAD1, ORC2, PCBP2, PDIA3, PDLIM7, PEX14, PKM, PLGRKT, PLXNB1, PMS2, POLR2A, POR, PPM1L, PPP1R2, PRRC1, PSIP1, PSMB4, RAB8B, RBMS1, RIPK3, RMDN3, RNF13, RSRC1, S100A2, SAR1A, SDHB, SEMA4A, SETMAR, SHANK3, SIAE, SKIC2, SLC35H1, SLTM, SORBS1, SPPL3, SRSF11, SULT1A1, SUN1, SUPT16H, TBCB, TCIRG1, TENT4A, THOP1, TKT, TMEM184B, TPR, TSC2, TSLIG1, TTC39B, TYMP, UBA1, UBE3C, VAPB, VEZT, VPS11, VPS35, WARS1, WHR1, XPO6, YAP1, ZC3H14, ZC3H4, ZDHHC16, ZDHHC17, ZGPAT, ZNF385A, ZNF638, ZNF789, ZZEF1

Column: 41467_2023_37547_MOESM10_ESM.xlsx-Fig4_6_Phosphoproteome-Unnamed_45
Caption: these head-to-head proteomes, ubiquitylomes, phosphoproteomes, and acetylomes is shown in Fig. 4A (Supplementary Data **7**)  Supplementary Data 7
Genes (168): ABLIM3, ABR, ACD, ACIN1, ANKFY1, ANP32A, ANXA2, ARFGAP2, ATAD2B, ATOSA, ATP11A, BEST1, C1QTNF6, C1orf35, C22orf39, C2CD3, C2orf81, CAMK1D, CAMK2G, CAV2, CBS, CCNYL1, CD48, CDKN1B, CIAO3, CMTM4, CORO7, COX7C, CPQ, CREM, CTBP2, CXXC1, CYTH2, DENND1A, DMWD, DNAH1, DNAL4, DNM1L, DST, DTX3, EGF, EIF2B1, ENTPD7, ENTR1, EPB41, EPHB1, FAM174A, FBRSL1, FUNDC2, FYB1, FYTTD1, GABBR1, GGPS1, GLI2, GNG2, GORASP2, GPR137, GPR3, GSTO2, HNRNPH1, HOXA10, HRK, HTT, IFRD1, INO80E, IQGAP1, ITGB5, KCNN4, KDM2B, LAMB2, LARGE2, LRRC23, LTV1, MATCAP1, MEPCE, METTL17, METTL21A, MICAL2, MKLN1, MOK, MROH6, MRPL47, MRPL51, MTMR3, NAV1, NELFA, NFX1, NFYA, NHERF1, NKRF, NR3C1, OAS3, OAZ2, OSBP, P3H2, PDZD2, PKN1, PLXDC2, PLXNB2, PMEPA1, PMPCB, PNISR, POMGNT2, PPP1R9B, PRKCZ, PRPF40A, PRXL2B, PSD, PSIP1, PTMS, RALY, RAP1GAP, RBMX, RBSN, RNASET2, RWDD1, S100A16, SAC3D1, SAP30BP, SEC31B, SEMA3E, SEMA4B, SF1, SLC9A7, SMIM13, SNRNP25, SOD1, SORBS1, SRGAP1, STAT3, STC2, STK11, STON2, SUN1, TAFA5, TCF7L2, TFAP4, TIPARP, TLE5, TM9SF1, TMEM45A, TNS2, TOP2A, TPM3, TRIM33, TRIP6, TSC22D2, TSGA10, TXNDC5, UBAC2, UBN1, UNK, VAPB, VAV2, VCAN, VEGFC, WBP4, WNK1, YTHDC1, YWHAB, ZBED11, ZBTB10, ZC2HC1A, ZC3H4, ZHX3, ZNF211, ZNF311, ZNF664

Column: 41467_2023_37547_MOESM10_ESM.xlsx-Fig4_6_Somatic_Variants-Unnamed_2; 41467_2023_37547_MOESM10_ESM.xlsx-Fig4_6_Somatic_Variants-Unnamed_8
Caption: these head-to-head proteomes, ubiquitylomes, phosphoproteomes, and acetylomes is shown in Fig. 4A (Supplementary Data **7**)  Supplementary Data 7
Genes (14): ACTN4, CKB, DDX42, DLAT, HCLS1, HSPA8, IDUA, ISOC1, KRAS, PSMB7, SLC25A13, SLC35F6, VAPB, VDAC1

Column: 41467_2023_37547_MOESM10_ESM.xlsx-Fig4_6_Ubiquityl_nuORFs-Unnamed_45
Caption: these head-to-head proteomes, ubiquitylomes, phosphoproteomes, and acetylomes is shown in Fig. 4A (Supplementary Data **7**)  Supplementary Data 7
Genes (11): AMY2B, ARRDC1, DST, GPRC5C, MUC1, PKM, POLR2A, RGP1, RHBDD1, SUN1, UROS

Column: 41467_2023_37547_MOESM10_ESM.xlsx-Fig4_6_Phospho_nuORFs-Unnamed_45
Caption: these head-to-head proteomes, ubiquitylomes, phosphoproteomes, and acetylomes is shown in Fig. 4A (Supplementary Data **7**)  Supplementary Data 7
Genes (75): ABR, ACIN1, ANKFY1, ANP32A, ANXA2, ARFGAP2, ATAD2B, ATP11A, C1QTNF6, C1orf35, C2orf81, CAMK1D, CAMK2G, CDKN1B, CORO7, CTBP2, CYTH2, DENND1A, DNAH1, DNM1L, DST, EGF, EIF2B1, ENTPD7, EPB41, FBRSL1, FYB1, GABBR1, GLI2, GORASP2, GPR3, GSTO2, HOXA10, HTT, INO80E, KCNN4, KDM2B, LARGE2, METTL17, MICAL2, MKLN1, MROH6, NAV1, NKRF, OSBP, PDZD2, PMEPA1, PRKCZ, PSIP1, RAP1GAP, RBSN, SAC3D1, SEMA3E, SF1, SNRNP25, SORBS1, STAT3, SUN1, TFAP4, TIPARP, TLE5, TMEM45A, TNS2, TOP2A, TPM3, TRIP6, TSC22D2, TSGA10, UNK, VAV2, WNK1, YTHDC1, ZBTB10, ZNF211, ZNF311
